Paper: PMC6791589
Source: Rummagene, which extracts columns of genes from supplementary tables. Genes are given as human symbols even where the study used another organism, and not in the table's order.

Column: v1.xml-Table_2-Gene_Name
Genes (13): APOL1, PF4V1, LPA, PPBP, ACTB, RBP4, F2, HBB, APOC3, APOC4, AICDA, SOD1, THBS1
